Source: Rummagene, which extracts columns of genes from supplementary tables. Genes are given as human symbols even where the study used another organism, and not in the table's order.

Genes (19): ABTB1, ACTA2, CDC73, DLL1, FLOT2, FOXG1, GCNT1, GSS, KLHL2, M6PR, MAP2K7, MAPK8IP1, NCSTN, RICTOR, RYR3, SLA, SMAD3, TNIP1, VPS37B
Column: pone.0190841.s002.xlsx-AMY_0hDEmiR_120hDEtargets_1-AMY_0hDEmiR_120hDEtargets_network_1
Caption: from each dataset containing DE microRNAs and their associated DE 120h targets (Table 4, **S2 Fig**)  Top time-point based networks sharing hub genes.Gene networks and associated microRNA and mRNA expression data for networks described in Table 4. Hub genes are highlighted in blue. Molecules are colored to indicate direction of dysregulation (treated vs control) at the time point listed in the table. Red = upregulated, green = downregulated. Datasets follow the naming convention outlined in S1 Table and are further prefixed by the appropriate brain region abbreviation. Networks are numbered according to the rank assigned by IPA, with the lowest rank representing the most significant network. Data are exported from IPA and thus utilize human gene nomenclature.(XLSX)  Click here for additional data file

Genes (19): ATP2B3, BCL2, CDC73, DEPTOR, GRK2, IGK, KLHL2, NIPBL, NPAT, POU2F1, RYR3, SELENOP, SESN2, SH3GLB1, SLA, SLC1A2, SPRED1, SRCIN1, SUDS3
Column: pone.0190841.s002.xlsx-AMY_120hDEmiR_120hDEtargets_1-AMY_120hDEmiR_120hDEtargets_network_1

Genes (22): BNIP2, BRD2, CDK8, CYP46A1, CYTH3, GIPC1, GNAI2, GNAO1, HK2, KLHL6, LRRN1, MED28, MSMO1, MYO10, PGM1, PTPRE, RASSF2, RGS16, SLC25A32, SPCS3, STK24, ZFC3H1
Column: pone.0190841.s002.xlsx-NAC_8hDEmiR_120hDEtargets_1-NAC_8hDEmiR_120hDEtargets_network_1

Genes (22): ADARB1, CDK8, CERS2, HOXA13, LAMP2, LIMK2, LUC7L3, MAML1, MAP1B, MAP2K4, MAP3K12, MAPT, NCAM1, NKIRAS1, PTPA, RPS6KA1, SEMA3A, TRIOBP, VAPA, WNT5A, ZMYND11, ZNF236
Column: pone.0190841.s002.xlsx-NAC_8hDEmiR_120hDEtargets_2-NAC_8hDEmiR_120hDEtargets_network_2

Genes (24): ACTR1A, AMIGO1, ARHGAP1, ATP6V1E1, BICD2, CAMK2D, CILK1, DGKA, E2F5, FNDC3B, HOXA13, IKBKB, LIN54, LRRFIP1, PAFAH1B1, PARVA, RASGRF1, RGMA, SMAD1, SOX7, SOX9, SRF, VLDLR, ZIC3
Column: pone.0190841.s002.xlsx-PFC_0hDEmiR_120hDEtargets_1-PFC_0hDEmiR_120hDEtargets_network_1

Genes (21): ACTN4, ATP2A2, BAIAP2, COL5A1, DFFA, GDI1, GDI2, GJC1, IQSEC2, LAMP2, MAG, MAGI1, NAP1L5, PBX2, PFN1, PIP5K1A, RHOJ, RND2, ROCK1, TNFAIP8, VOPP1
Column: pone.0190841.s002.xlsx-PFC_0hDEmiR_120hDEtargets_2-PFC_0hDEmiR_120hDEtargets_network_2

Genes (22): ADAM23, ADAMTS4, AEBP1, ATP2A2, CAMK2D, CCNC, CDH2, COL1A2, COL5A1, CPLX1, CPLX3, ENPP6, FBXO32, FNDC3B, LAMP2, MED26, MKX, PKD1, RRBP1, SLC12A5, SUDS3, VLDLR
Column: pone.0190841.s002.xlsx-PFC_8hDEmiR_120hDEtargets_1-PFC_8hDEmiR_120hDEtargets_network_1

Genes (22): AKAP12, CCL5, CNN2, ELK4, EPC1, GPN1, GPR132, GRIA2, HIF3A, IL17RD, KAT5, NECTIN1, PRMT8, PTGR1, ROCK1, SEMA6D, SHOC2, SLC12A5, SMG1, SRF, SUDS3, ZNF451
Column: pone.0190841.s002.xlsx-PFC_120hDEmiR_120hDEtargets_1-PFC_120hDEmiR_120hDEtargets_network_1

Genes (89): ABCD3, ABHD12, ADGRL1, ANKS1A, ARRDC3, ASPHD2, ATP2B3, BCL2, CDC73, CDS1, CDYL, CNOT2, CTNND2, DCAF11, DEPTOR, DLL1, DNAJC18, ELK3, EMP1, ENPP6, EPN2, EXTL3, FBXO34, FGF9, FLOT2, FOXG1, GADD45A, GOSR2, GRK2, HCN1, HIKESHI, HSPA4L, JAZF1, KDM4C, KDM5D, KIAA1191, KLHL2, LDAH, LRIG1, M6PR, MYNN, NDUFA7, NEDD4L, NEURL1B, NIPBL, NOS1, ONECUT2, PCDHA11, PEX5L, PIP4P2, POU2F1, PPP1R15B, PRKAB1, PRR15, RAB24, RAB9B, RAP1GAP, RICTOR, RIMKLA, RNF103-CHMP3, RUBCN, RYR3, SAMTOR, SCAI, SGCB, SH3GLB1, SLA, SLC66A2, SNN, SNRK, SPRED1, SRCIN1, STIP1, STN1, SUDS3, TMEM165, TMEM64, TMX3, TRAK2, TSEN15, UBE2G1, UBP1, USP12, USP6NL, VPS37B, ZDHHC23, ZEB1, ZFP82, ZNF322
Column: pone.0190841.s004.xlsx-AMY_Cluster1-AMY_Cluster1
Caption: their associated targets DE at any time point, emphasizing those targets dysregulated at 120h (**S4 Fig**)  Cluster-based microRNA-mRNA networks constructed in IPA.Networks were created from each cluster of microRNAs and their associated targets DE at any time point, emphasizing those targets dysregulated at 120h. Font color indicates time of DE (nominal p < 0.05). Maroon = DE at 0h, green = DE at 8h, blue = DE at 120h, gray = not DE at any time point. Solid and dashed lines indicate direct and indirect relationships, respectively. Hub genes are highlighted with a light blue box; their relationships to other molecules are indicated by a pink line. Molecules are colored to indicate direction of dysregulation (treated vs control) at the time point listed in the table. Red = upregulated, green = downregulated. Data are exported from IPA and thus utilize human gene nomenclature.(XLSX)  Click here for additional data file

Genes (55): ABTB1, ADGRL1, AGGF1, ARMC7, ATP2B3, BCAN, BCL2, CACNB2, CCDC120, CEP83, CNOT2, CRYBA4, DHRS1, ERI2, FGF9, FLOT2, GALNT1, GART, GCNT1, GDNF, GRK2, GSS, HSD3B7, HTATIP2, KCNH3, LRFN2, LRRC8A, M6PR, MAP2K7, MOBP, NCSTN, ONECUT2, OPALIN, PIK3CD, POFUT2, POU2F1, RHOT2, RIT1, RNF121, SAMD11, SERP1, SERTM1, SIRAL2, SNAPC3, SPATA24, SS18L2, ST7L, SULT4A1, TBC1D22A, THOC6, TMEM109, UBE2G1, USP12, USP38, VPS37B
Column: pone.0190841.s004.xlsx-AMY_Cluster2-AMY_Cluster2

Genes (68): ACTA2, ARMC7, ARTN, BCAP29, BCL2, C8orf33, CAD, CASKIN1, CCDC149, CTXN1, ENTREP2, ERLIN1, EXTL3, FAM185A, FLOT2, HACL2, KDM4C, KIFBP, LRRC75A, LRRC8A, LTAP1, MAGEH1, MAP2K7, MAPK8IP1, MRPL49, MYNN, NCSTN, NLN, NUDT2, ONECUT2, PCDHA11, PDCD2, PHLDB1, PI4KB, PIK3CD, PLEKHA7, PLEKHF1, PLIN4, POFUT2, POU2F1, PPP2R2C, PPP2R5B, PRRG2, RAB9B, RDH12, RDH5, RHBDL3, RNF121, RTL8C, RUBCN, SAP30BP, SCRIB, SH3GLB1, SLC17A7, SMC1A, SMDT1, SNN, SRCIN1, SRD5A3, STOML1, TAFA5, TMEM132A, TNIP1, UBE2G1, UBE2K, UTP25, XKR8, ZCCHC3
Column: pone.0190841.s004.xlsx-AMY_Cluster3-AMY_Cluster3

Genes (74): ABHD10, ADGRL1, ANKS1A, AS3MT, ATP2B3, ATP6V0C, BCAN, BCAP29, BCL2, BNIP2, C6orf120, CCDC25, CLNS1A, CNNM2, CNOT2, DLL1, DNAJC18, DOCK4, DUSP4, DYNC1LI2, EXTL3, FGF9, GALNT1, GOLM1, GRK2, HECTD2, HSPA4L, HTRA2, ICMT, IDH3A, IDH3B, JAZF1, KIAA1191, LSM11, M6PR, MAMSTR, MLH3, MYNN, NDUFB7, NEDD4L, NOS1, NSMF, ONECUT2, PCDHA11, PEX5L, PI4KB, PIP4P2, POU2F1, PPP1R15B, PTPN4, RAB9B, RDM1, RICTOR, RUNDC3B, SCAI, SCN1A, SIRPA, SLC1A2, SMAD3, SNRK, SPRED1, SPTSSA, SRCIN1, TMEM25, TMEM64, TMX3, TPRG1L, USP12, USP38, UTP25, VAMP8, WFS1, WNK3, ZBTB17
Column: pone.0190841.s004.xlsx-AMY_Cluster4-AMY_Cluster4

Genes (48): ABHD10, ADGRL1, ADM5, ANKS1A, ATP2B3, ATP6V0C, BCAP29, BCL2, CNNM2, DLL1, DNAJC18, EXTL3, FGF9, G0S2, GALNT1, GID8, GRK2, HSPA4L, HTRA2, IDH3A, IDH3B, M6PR, MLH3, NADSYN1, NDUFB7, NOS1, NOSIP, NSMF, ONECUT2, PCDHA11, PI4KB, PIP4P2, POU2F1, RAB9B, RABGGTA, RDM1, RICTOR, RUNDC3B, SCAI, SH3GLB1, SLC1A2, SMAD3, SNRK, SPRED1, TMEM165, USP12, UTP25, VAMP8
Column: pone.0190841.s004.xlsx-AMY_Cluster5-AMY_Cluster5

Genes (43): ACKR2, ADARB1, ADSL, ARPC5, BCS1L, BRPF1, CHMP5, CSF1R, CYP4F8, DESI1, DNAJA1, ELMO2, EML4, ETV1, FAM185A, GART, GNAO1, GSDMD, H2AJ, LAMP2, LRRTM2, MAPT, MICU1, MPND, NGB, NT5C2, PBX2, RAP1GAP2, RPS4Y1, RTN4IP1, SDHAF3, SH3GL2, SLC35A3, SLC6A13, SORT1, SS18L1, TPST2, TTPAL, UPP2, VBP1, WASF3, ZBTB41, ZDHHC4
Column: pone.0190841.s004.xlsx-NAC_Cluster1-NAC_Cluster1

Genes (85): ACKR2, ACY1, AGAP2, ANKZF1, APH1A, ARHGAP44, ARHGDIB, ARL6IP4, AXIN2, BRAT1, CAP1, CFL1, CSF1R, CSMD1, CTSH, CXXC1, DDX3X, DNAJC24, DUSP16, EML5, FAF1, FBF1, FEM1C, GFRA1, GLTP, GNAI2, GNAO1, GOLPH3L, HNF4A, HOXA13, LDAH, LRRTM2, MAML1, MAPT, MARCKSL1, MCU, MRPL10, MTNAP1, NGB, PDK3, PGM1, PIP4K2A, PLAGL2, PLLP, PNMA1, PPME1, PTP4A2, PTPRE, RAB14, RAB22A, RAP1B, RAP1GAP, RARB, RBM28, RELA, RGMB, RGS14, RPS6KA1, SCAMP2, SCRN1, SEZ6L2, SH3GL2, SORT1, STAG1, STN1, TBC1D13, TDRD3, TFDP2, THAP11, TMEM119, TPD52L2, TRPC7, TTLL5, UBE2Q1, UBP1, UBR1, UNC5A, UNG, VPS37A, VPS37B, VPS53, ZDHHC16, ZMYND11, ZNF275, ZRANB1
Column: pone.0190841.s004.xlsx-NAC_Cluster2-NAC_Cluster2

Genes (120): ADAM11, ADGRB1, ALG9, AP1S1, ARFGAP2, ARG2, ASIC1, AZIN1, BCAS3, BCOR, BLOC1S6, CDK20, CERS2, CHST2, CLIP4, CMTM4, CYP46A1, CYTH3, DDX3X, DNAJA2, DOCK4, DUSP16, EGFR, ELMO1, ELOVL4, EML4, FABP3, FAS, FBXL8, FBXO34, GIPC1, GNAI2, GNAO1, GOSR2, HIC2, HK2, HOXA13, IPO5, KIF1B, KLC1, KLHL6, LAMP2, LIMK2, LRRC8D, LRSAM1, LUC7L3, MAML1, MAP3K12, MARCKSL1, MED28, MEIS3, MRPL22, MYO10, NALF1, NCAM1, NEK9, NFIB, NT5C2, NTNG1, OTUD6B, PAIP2, PBX2, PDK3, PGM1, PHLDB1, PIP4K2A, PLAGL2, PLD3, POLL, PRKAB2, PRR18, PTP4A2, PTPRE, RAB14, RAB22A, RAB3B, RABGEF1, RAN, RAP1B, RARB, RGS14, RGS16, RHOG, SEC22A, SEC61A2, SEMA3A, SLC25A32, SORT1, SPCS3, SSR4, STK24, SYNGR3, TAB1, TEX261, TIA1, TMEM119, TMEM143, TMOD1, TOP1, TRIOBP, TRMT1L, TRPC4AP, TRUB1, TSC22D2, TSPAN2, UNC5A, USP12, USP2, USP38, VAPA, VAT1L, VIPAS39, VPS53, WASF3, WIPF1, WNT5A, ZBTB41, ZFC3H1, ZMAT5, ZNF236
Column: pone.0190841.s004.xlsx-NAC_Cluster3-NAC_Cluster3

Genes (137): ADAM11, ADAMTSL2, ADARB1, ADGRB3, AGGF1, AGPS, AKTIP, ANXA6, APPL1, ASIC1, ATG2A, ATP1B1, AZIN1, BLOC1S6, BNIP2, BUB3, C11orf87, CCDC180, CDC73, CDK16, CDK8, CERS2, CFAP263, CHMP1B, CLIP4, CMTM4, CNNM3, COMMD1, CRYAB, CSMD1, CYTH3, DDIT4, DDX3X, DEF8, DESI1, DUS2, EGFR, EGLN1, EPS15, ETV1, FAF1, FBXO34, FEM1C, FOXJ3, GDI1, GIPC1, GNAO1, HECTD2, IPO5, KIF1B, LAMP2, LRRC8D, LRRN1, MAP1B, MAP2K4, MAP3K12, MAPT, MBTPS1, METAP1, MME, MOGS, MSMO1, MTFMT, MTSS2, NAA15, NAGK, NEK9, NFIB, NKIRAS1, NSMAF, NT5C2, OSBPL2, PCSK7, PDK3, PFKP, PIP4K2A, PKP2, PLAGL2, PLP2, PPCS, PPP1R37, PRDX1, PRKAB2, PTGR2, PTGR3, PTP4A2, PTPRE, RAB10, RAB14, RAB22A, RAB3B, RABGEF1, RAN, RAP1B, RARB, RASSF2, RASSF5, RELA, RGMB, RPS6KA1, RUBCN, RYK, SCAMP2, SDC4, SEMA3A, SEMA7A, SGK1, SLC11A1, SLC25A32, SLC9A1, SORT1, SS18L1, SSR4, TFDP2, TMEM143, TOP1, TRIM33, TRIOBP, UBXN2A, UNC5A, UTP25, VAPA, VAX1, VPS26A, VPS53, WASF3, WNT5A, XPO6, ZBTB41, ZFC3H1, ZFHX3, ZFP36L1, ZFP62, ZMYND11, ZNF212, ZNF236, ZRANB1
Column: pone.0190841.s004.xlsx-NAC_Cluster4-NAC_Cluster4

Genes (34): ACD, ALG9, ANXA3, ASB8, BAG3, BNIP5, CAMK2N1, CDK5RAP1, CHST2, CSMD1, DDX3X, DPCD, ETV1, GMDS, GSTA3, LMNA, MACROD1, MAP2K4, MAT2B, NARF, PLAGL2, PRRG2, RAB3B, RNF113A, RTRAF, SEC14L1, STN1, SUGP1, TRMT9B, UBR1, UROD, WNT5A, ZFP36L1, ZNF790
Column: pone.0190841.s004.xlsx-NAC_Cluster5-NAC_Cluster5

Genes (143): ABCD1, ACTR1A, ADAM11, ADAT2, AGAP2, AMIGO1, ARHGAP1, ATP2A2, ATP6V1E1, AZI2, BAHD1, BAIAP2, BCL2L13, BICD2, BKGD, C6orf120, CALN1, CAMK2D, CCDC9, CDC37, CDV3, CILK1, CNKSR3, CNMD, CNTNAP2, COL5A1, CRHBP, CRTAP, CRTC1, CSNK1E, CTDP1, CTNNB1, DAZAP2, DCX, DFFA, DGCR2, DGKA, DIXDC1, DVL1, ESYT1, FAM220A, FAM91A1, FKBP11, FNDC3B, FOXF2, FUBP3, GDI1, GDI2, GJC1, GNB4, GNG10, GPAT4, GZF1, HCCS, HEATR1, IKBKB, IRF2BPL, ITGA11, LYPLA2, MAG, MAGI1, MAPK9, MBTD1, MEX3C, MIER1, MTERF2, MYH9, MYL4, NAP1L5, NDOR1, NFASC, NME2, NME4, NPTX1, PAFAH1B1, PAN2, PARVA, PBX2, PDCD2, PFN1, PLEKHM1, PPP1R2, PPP2CA, PRKAR1A, PTN, PTPRN, RAB22A, RAB5A, RAP2C, RASL10B, RAVER2, RBM12, RBM42, RFWD3, RHOJ, ROCK1, SEPHS1, SGIP1, SGSM3, SH3KBP1, SKAP2, SLC12A5, SLC25A36, SLC29A2, SLC30A1, SMAD1, SMG5, SNX1, SPIN1, SRF, ST3GAL2, ST3GAL5, STAG2, SYPL1, TBK1, TBX5, TCAIM, TFAP2B, TMEM201, TMEM209, TNFAIP8, TOX3, TRIM23, TRIM45, TSC22D1, TSC22D2, TSR1, TTYH2, TXLNG, TXNDC5, UCK2, ULK2, UNC45A, URGCP, USF1, VEGFA, VLDLR, VOPP1, WIPI2, WWTR1, ZDHHC6, ZIC3, ZNF629
Column: pone.0190841.s004.xlsx-PFC_Cluster1-PFC_Cluster1

Genes (56): ATP2A2, BAHD1, BKGD, C6orf120, CDV3, CTNNA1, CTNNB1, CTNND2, CTTNBP2NL, CXXC4, DOLPP1, DPP7, ENTPD7, FAM220A, FAM91A1, FBXO30, FGFR1OP2, GJC1, GNB4, GNG10, GPAT4, HBP1, HTRA1, IGDCC4, INSL6, IRF2BPL, KLHL8, LAMP2, LCMT1, MBTD1, MIER1, MYL4, NAV3, NFASC, PBDC1, PPP2CA, RBM12, RNF123, SLC29A2, SLC30A1, SMAD1, ST3GAL5, STRIP1, SYPL1, TFAP2B, TLE4, TPRKB, TRIM23, TTYH2, TXLNG, ULK2, UQCR11, URGCP, WWTR1, ZIC3, ZNF629
Column: pone.0190841.s004.xlsx-PFC_Cluster2-PFC_Cluster2

Genes (104): ACOT11, ACSL4, ACTN4, ADAR, AK4, ARHGAP1, ARMH3, ATOSA, BICD2, C1orf52, C2CD5, CALN1, CAMK2D, CCL5, CDK8, CEP97, CILK1, CNOT2, CPLX1, CRTAP, DAG1, DGCR2, DUSP16, EFNA5, ENPP6, EPN2, ETF1, EXOC3, FAH, FCHSD2, FRMPD4, GJC1, GNB4, GNG3, GORAB, GRIA2, IL17RD, IQCB1, IQSEC2, IRF2BPL, ITGA11, ITPR2, LIN54, LRRC1, MAGI1, MAGOHB, MCF2L, MEX3C, MIER1, MTMR2, MTMR3, MTMR9, N4BP3, NAV3, NIPAL2, NLK, OBI1, OSBPL3, PACRG, PAFAH1B1, PAIP2B, POLR2D, PSMB2, PTPA, RAMP1, RAP2C, RASGRF1, RBBP6, RBM12, RGMA, RND2, ROCK1, SAMD4B, SCAPER, SENP3, SEPHS1, SKAP2, SLC12A5, SLC25A17, SLC9A9, SMG1, SNX1, SOX7, SOX9, SRF, SRSF10, STAG2, STARD8, SYPL1, TCEANC2, TMEM185B, TMEM201, UBE2G1, UCK2, ULK2, VAMP7, VEGFA, VOPP1, WIPI2, WWP2, WWTR1, ZC3H10, ZNF451, ZNF606
Column: pone.0190841.s004.xlsx-PFC_Cluster3-PFC_Cluster3

Genes (93): ABCD1, ACSL4, ACTN4, ACTR1A, ADAM23, ADAT2, AGAP2, ARHGAP1, ATP2A2, BKGD, CALN1, CAMK2D, CBFA2T3, CCNC, CDH2, CILK1, CNOT2, CNTNAP2, COL1A2, COL5A1, CPLX1, CRHR1, CRTC1, CTTNBP2NL, DAG1, DCP1A, DLGAP2, E2F5, ENPP6, EPN2, EPS15L1, FBXO32, FCHO2, FNDC3B, FNDC5, FRMPD4, GATC, GMPPB, GNB4, GORAB, GPN1, GSPT2, HARS1, HEMK2, HOXA13, LAMP2, LGI1, LIN54, LRRFIP1, MED26, MED8, MEX3C, MMAB, MRPL17, MTMR3, MTMR9, NAP1L5, NAV3, NEURL1B, NFASC, NOL10, NRN1, NUP43, P3H3, PABPC1, PDGFB, PGAM1, PIP5K1A, PLEKHM1, PPP1R37, RAMP1, RASL12, RBFOX2, RND2, ROCK1, SEC61A1, SEMA4B, SH3KBP1, SLC12A5, SLC17A6, SLC25A36, SLC39A6, ST3GAL2, STAG2, SUDS3, TMEM201, TXNDC5, UBE2G1, UCK2, USF1, VEGFA, VPS37B, WWC1
Column: pone.0190841.s004.xlsx-PFC_Cluster4-PFC_Cluster4

Genes (17): ANKRD66, ANKUB1, CIART, DEFB119, FAM3A, FCN3, FN3K, GPR148, MRGPRX3, PMFBP1, SCNN1D, SDHD, SPAG11A, SWI5, TMEM253, VLDLR, ZNF432
Column: pone.0190841.s004.xlsx-PFC_Cluster5-PFC_Cluster5

Genes (30): AQP11, BAALC, CAPN7, CNIH3, CPSF4, DENND2B, DGUOK, EGR4, EXOC3, G0S2, GRIA2, HES6, LMCD1, MTMR9, MYL4, NOL10, PGLYRP1, RAMP1, RBBP6, RBM12, SLC12A5, SLC44A2, SLC5A6, SRF, TNNC1, TSC22D2, TST, TXLNG, ULK2, ZNRF2
Column: pone.0190841.s004.xlsx-PFC_Cluster6-PFC_Cluster6

Paper: PMC5760035
